Gene lists read by software from the paper's tables and supplementary files (Rummagene). Names were converted to human gene symbols, whatever the organism studied; row order is not kept.

Genes (5): BAG6 C3 C6 C9 CLIC1
Column: CHEM-24-13758.nxml--Well
Caption: Herein, we present combinatorial cationic photopolymer screening for new antimicrobial biomaterials. The intrinsic photo‐RAFT method**1**  Characterization of three repeats of three DPs of PDMAEMAC3C6C9E3E6E9G3G6G9

Paper: PMC6391955
